Paper: PMC5478780
Source: Rummagene, which extracts columns of genes from supplementary tables. Genes are given as human symbols even where the study used another organism, and not in the table's order.

Column: IJBMS-20-516.nxml--Type_of_CYPs
Caption: or negative therapeutic effects. The effect of berberine on these enzymes are summarized in **Table 4**  Berberine IC50 values for cytochrome P450 enzymes (CYPs)CYP1A1HepG2 cellsCYP1A2CYP1A2 over expressing Huh-7 cellsHuman liver microsomesSupersomes systemCYP3A4Supersomal systemCYP1B1CYP2C9CYP2C8CYP2C19CYP2D6
Genes (8): CYP2C8, CYP1A2, CYP2C9, CYP1B1, CYP1A1, CYP2D6, CYP3A4, CYP2C19
